Gene lists read by software from the paper's tables and supplementary files (Rummagene). Names were converted to human gene symbols, whatever the organism studied; row order is not kept.

Genes (42): RBCK1, PRKD3, SNX1, TNIP1, PRDM7, ABCA1, SFRP4, ACE, MYO15A, TPCN1, NYAP1, PSEN1, DOC2A, TSPOAP1, USP6NL, AKAP9, CR1, PLCG2, UNC5CL, NME8, ADAM10, ECHDC3, GPR141, ANK3, LILRB2, IDUA, WDR81, ADAMTS1, IL34, BCKDK, ABCA7, SORL1, PTK2B, EPHA1, HS3ST5, ADAMTS20, SLC26A1, TREML2, EED, CTSB, ABI3, SPPL2A
Column: ALZ-20-7580.nxml-TABLE_2-Gene

Genes (32): BCKDK, CTSB, AKAP9, TSPOAP1, PTK2B, TREML2, USP6NL, NYAP1, UNC5CL, ACE, ANK3, ABI3, EED, PSEN1, SORL1, HS3ST5, EPHA1, IDUA, ABCA1, PLCG2, CR1, SPPL2A, PRDM7, TPCN1, ADAM10, TNIP1, WDR81, SNX1, ADAMTS20, ADAMTS1, MYO15A, LILRB2
Column: ALZ-20-7580.nxml-TABLE_3-Cohort

Genes (73): TNIP1, IQCK, APH1B, RBCK1, SHARPIN, CTSH, PRKD3, APOE, MAF, UNC5CL, ADAMTS1, ADAM10, NDUFAF6, AKAP9, SPI1, PTK2B, FST, LILRB2, CD2AP, EPHA1, SCIMP, JAZF1, DOC2A, KLF16, WNT3, HS3ST5, SLC24A4, RASGEF1C, SIGLEC11, SORL1, ABCA7, SNX1, MS4A4A, CLU, INPP5D, PLEKHA1, ADAM17, PSEN1, ANKH, MYO15A, TMEM106B, ANK3, NCK2, BIN1, MEF2C, ABI3, SPPL2A, SORT1, TREML2, WDR81, TPCN1, BLNK, UMAD1, CASS4, IL34, SLC2A4RG, SPDYE3, CLNK, TSPOAP1, PLCG2, APP, CTSB, FERMT2, CR1, PSEN2, BCKDK, PRDM7, MS4A2, MME, ABCA1, ICA1, FOXF1, ADAMTS20
Column: ALZ-20-7580-s001.xlsx-Table_1-Unnamed_1

Genes (25): BCKDK, ABCA1, ABI3, LILRB2, MYO15A, IDUA, RBCK1, UNC5CL, TPCN1, CTSB, WDR81, PLCG2, IL34, NME8, ANK3, PRKD3, TSPOAP1, TNIP1, SNX1, USP6NL, EED, DOC2A, HS3ST5, TREML2, PRDM7
Column: ALZ-20-7580-s001.xlsx-Table_2-Unnamed_3

Genes (64): NDUFAF6, CTSH, TREML2, ANKH, ABI3, ABCA1, APH1B, UNC5CL, PLCG2, APP, SNX1, MME, TPCN1, TSPOAP1, IDUA, RASGEF1C, ECHDC3, CTSB, DOC2A, JAZF1, SLC24A4, NME8, ABCA7, AKAP9, WDR81, SFRP4, CR1, BCKDK, MYO15A, WDR12, PRDM7, IQCK, SIGLEC11, PRKD3, RBCK1, ICA1, NYAP1, CLNK, ANK3, MS4A2, LILRB2, SHARPIN, PLEKHA1, HS3ST5, SCIMP, TNIP1, CARF, SLC26A1, INPP5D, GPR141, ADAM17, SPDYE3, ACE, CASS4, USP6NL, EPDR1, IL34, ADAMTS1, BLNK, SORL1, EPHA1, SORT1, NCK2, CLU
Column: ALZ-20-7580-s001.xlsx-Table_3-Unnamed_2

Paper: PMC11567820
